Paper: PMC8752251
Gene lists read by software from the paper's tables and supplementary files (Rummagene). Names were converted to human gene symbols, whatever the organism studied; row order is not kept.

Column: ciaa1790_suppl_supplementary_materials.docx-1-Antigen
Caption: fatal hyperinflammation meeting diagnostic criteria for hemophagocytic lymphohistiocytosis (HLH; see case summary, Figure 1A, **Supplementary Table E1**)  Click here for additional data file
Genes (15): CD8A, CD19, NCAM1, BTLA, CD34, CLEC4C, CD2, NRP1, PTPRC, IL3RA, C5AR1, CD4, CD14, CD5, CD163
